Paper: PMC7109278
Source: Rummagene, which extracts columns of genes from supplementary tables. Genes are given as human symbols even where the study used another organism, and not in the table's order.

Column: WJG-26-1329.nxml--Gene
Caption: and 8 healthy controls who were randomly selected from the 73 PM-DILI patients and **1**  Candidate single-nucleotide polymorphisms selected from whole-exome sequencing of 8 Polygonum multiflorum-induced liver injury patients and 8 healthy controlsUGT1A8DRC1HLA-AHLA-BHLA-DRB1NAT2PRODH
Genes (7): DRC1, PRODH, UGT1A8, HLA-A, NAT2, HLA-B, HLA-DRB1
